Paper: PMC13522112
Source: Rummagene, which extracts columns of genes from supplementary tables. Genes are given as human symbols even where the study used another organism, and not in the table's order.

Column: Table_1.xlsx-Sheet2-ILD-ID
Genes (18): PSMD1, RPS15, RPS16, RPS26, RPS13, RPS27, RPS25, RPS28, RPS29, RPS5, RPS24, RPS20, RPS23, FAU, RPS21, RPS19, RPS18, RPS17
